Source: Rummagene, which extracts columns of genes from supplementary tables. Genes are given as human symbols even where the study used another organism, and not in the table's order.

Genes (10): ATG12, ATG5, ATG7, CTSB, CTSD, LAMP1, MAP1LC3B, MTOR, SQSTM1, ULK1
Column: 18_2026_6335_MOESM1_ESM.xlsx-Table_S2-Table_S2_Gene_sets_related_to_autophagy_apoptosis_and_stress; 18_2026_6335_MOESM3_ESM.xlsx-Table_S2-Table_S2_Gene_sets_related_to_autophagy_apoptosis_and_stress

Genes (15): BAD, BAK1, BAX, BBC3, BID, CASP3, CASP7, CASP8, CASP9, CYCS, FAS, FASLG, PMAIP1, TNFRSF1A, TNFSF10
Column: 18_2026_6335_MOESM1_ESM.xlsx-Table_S2-Unnamed_1; 18_2026_6335_MOESM3_ESM.xlsx-Table_S2-Unnamed_1

Genes (68): ABCC1, ATF3, ATF4, ATOX1, CAT, CDKN2D, DDIT3, EGLN2, EPAS1, ERCC2, ERN1, FES, FTL, G6PD, GCLC, GCLM, GLRX, GLRX2, GPX3, GPX4, GSR, HHEX, HIF1A, HMOX1, HMOX2, HSP90AA1, HSP90AB1, HSPA1A, HSPA1B, HSPA6, HSPA8, HSPB1, HYOU1, IPCEF1, JUNB, LAMTOR5, LSP1, MBP, MGST1, MPO, MSRA, NDUFA6, NDUFB4, NDUFS2, NFE2L2, NQO1, OXSR1, PDIA3, PDIA4, PDLIM1, PFKP, PRDX1, PRDX2, PRDX4, PRDX6, PRNP, PTPA, SBNO2, SCAF4, SELENOS, SOD1, SOD2, SRXN1, STK25, TXN, TXNRD1, TXNRD2, XBP1
Column: 18_2026_6335_MOESM1_ESM.xlsx-Table_S2-Unnamed_2; 18_2026_6335_MOESM3_ESM.xlsx-Table_S2-Unnamed_2

Genes (1154): AAGAB, ABCB1, ABHD3, ACAA1, ACAD9, ACADSB, ACADVL, ACAT1, ACBD5, ACLY, ACO1, ACO2, ACOT7, ACP1, ACP6, ACSF2, ACSM3, ACTN4, ACTR10, ACTR3C, ACVR2A, ACVR2B, ACYP2, ADAM10, ADAMTS16, ADD1, ADGRF5, ADH5, ADI1, ADPGK, AGBL3, AGPAT3, AGRN, AHCYL2, AHNAK, AIF1L, AK2, AK4, AKAP9, AKIP1, AKR1A1, ALDH6A1, ALDH7A1, ALKBH1, ALS2CL, AMOTL2, AMT, ANAPC16, ANGPTL4, ANK3, ANKH, ANKLE2, ANKRD36, ANKRD36C, ANKUB1, ANO6, ANXA11, ANXA2, ANXA4, ANXA5, ANXA7, AP1B1, AP2B1, AP3D1, API5, APLP2, APOL1, APOO, AQR, ARF4, ARHGAP1, ARHGAP17, ARHGAP23, ARHGAP6, ARHGEF1, ARHGEF37, ARL3, ARL6IP5, ARL6IP6, ARLN, ARMC10, ARPC1A, ARPC5, ARSB, ARSD, ASL, ASMTL, ATAD1, ATAT1, ATF7IP2, ATG13, ATG16L2, ATOX1, ATP1A1, ATP6AP2, ATP6V0A1, ATP6V0A4, ATP6V0D1, ATP6V0E1, ATP6V1E1, ATP8A1, ATP9A, ATP9B, ATPAF1, ATPAF2, ATRN, ATXN2L, AVIL, AXL, B2M, B3GALNT2, B4GALT1, B4GALT4, B9D1, BAZ2B, BBS4, BCAM, BCAT2, BCKDHB, BCL2L14, BCLAF1, BDP1, BLNK, BMP1, BMP7, BOD1L1, BPHL, BRAT1, BSDC1, BST1, BST2, BTBD8, BTF3, C1R, C8orf58, CA12, CA13, CACNB2, CADM1, CADPS2, CALCOCO1, CALM1, CALR, CALU, CAMK2A, CAMTA1, CANX, CAP2, CAPN1, CAPN2, CAPRIN2, CAPZB, CARS2, CAT, CC2D2A, CCDC102B, CCDC30, CCNB1IP1, CCNDBP1, CCNI, CCNL2, CCNY, CCT3, CCT8, CCZ1, CCZ1B, CD151, CD46, CD47, CD9, CD99, CDC42, CDC5L, CDH16, CDK5RAP2, CDKL1, CDKL5, CDKN1B, CENPC, CEP104, CEP128, CEP57, CERS2, CERS5, CFAP36, CFAP43, CFAP44, CFDP1, CFLAR, CHD8, CHI3L1, CHL1, CHPT1, CHRM3, CHST12, CHTOP, CHUK, CIRBP, CKB, CLDN5, CLEC2D, CLHC1, CLIC5, CLK2, CLN5, CLNS1A, CLPTM1L, CLSTN1, CLTA, CLTB, CLYBL, CMC2, CMSS1, CMTM7, CMTM8, CNDP2, CNIH3, CNIH4, CNPY2, CNTRL, COBLL1, COL18A1, COL4A1, COL4A2, COL4A3, COL4A4, COLQ, COMMD1, COMT, COPA, COPB2, COPS6, COPZ1, COQ4, COQ6, CORO2B, COTL1, COX11, COX5B, COX6C, COX7A2, COX7A2L, CPNE1, CPNE3, CPQ, CRAMP1, CREG1, CROCC, CRYAB, CSRNP3, CSRP1, CTBP1, CTCF, CTNNA1, CTNNBL1, CTSA, CTSB, CTSD, CTSH, CTSZ, CTTN, CUL9, CXADR, CYB5A, CYB5D2, CYB5R3, CYFIP1, CYSTM1, DAB2, DAPK1, DAZAP1, DAZAP2, DBNL, DCAF11, DCAF5, DCAKD, DDN, DDX17, DDX42, DDX55, DDX60L, DECR1, DENND1A, DENND4B, DENND6B, DEPDC5, DEPTOR, DESI2, DFFB, DGCR8, DHRS4, DHX15, DHX9, DICER1, DIS3, DLGAP1, DLST, DMPK, DNAH9, DNAJB6, DNM1, DNMT3A, DOCK8, DPP7, DPY19L1, DPYSL2, DPYSL3, DRC8, DSCAML1, DST, DSTN, DUSP1, DYNC2H1, DYNLL1, DYNLRB1, EBF4, EBNA1BP2, ECHDC2, ECI1, ECI2, EEF1D, EEF2, EFHD1, EFTUD2, EIF3H, EIF3K, EIF6, EMC10, EMC3, ENO1, ENOPH1, ENSA, EPB41L1, EPC2, EPDR1, EPHA4, EPHX2, EPM2AIP1, ERCC1, ERCC5, ERGIC1, ERGIC3, ERI3, ERICH1, ERMP1, ESYT1, ESYT2, ETFA, ETHE1, EVC, EVL, EXD2, EXD3, F2R, FAF1, FAH, FAM171A1, FAM184A, FAM193B, FAM234A, FAM81A, FAM89A, FBXW8, FCGRT, FDPS, FEM1B, FGF9, FGFR1, FGGY, FKTN, FLNA, FLRT2, FOXD2, FOXRED1, FSTL1, FTH1, FUS, FYRD1, GAK, GALNT11, GALNT14, GALNT2, GALT, GANAB, GAS1, GAS6, GBA2, GBE1, GCN1, GFM1, GGCX, GGT7, GIGYF1, GINM1, GLB1, GLRX3, GLYAT, GLYR1, GMDS, GMEB1, GNAI2, GNAO1, GNB1, GNB5, GNG12, GNG7, GNGT1, GOLGA4, GPC5, GPCPD1, GPHRA, GPHRB, GPI, GPR108, GPR137B, GPSM1, GPX4, GRAMD1C, GRIK4, GSAP, GSN, GSTA4, GSTK1, GTF2A2, GTF2H1, GTF2IRD2, GTF2IRD2B, GUK1, GUSB, HACD3, HADHA, HADHB, HAGH, HAT1, HBP1, HCFC2, HDAC6, HDAC8, HDDC2, HDGF, HDLBP, HELQ, HERPUD2, HEXA, HGD, HIBADH, HINT1, HIVEP3, HLA-A, HLA-B, HLA-C, HLA-E, HM13, HMGB1, HMGCL, HMGN3, HNRNPA1, HNRNPA2B1, HNRNPH1, HNRNPH3, HNRNPUL1, HOXC9, HS1BP3, HSD11B2, HSD17B12, HSD17B14, HSPA9, HSPB8, HYCC2, IAH1, IDH1, IFFO1, IFT25, IFT43, IFT54, IGF2R, IGFBP2, IGFBP4, IGFBP7, IGHMBP2, IL17RA, IMMP2L, IMMT, IMPA1, INTS15, IPO5, IPO9, IQCJ-SCHIP1, IQSEC2, IRF2BP2, IRF3, ITFG1, ITFG2, ITGA2, ITGA3, ITGA9, ITGB1BP1, ITIH5, ITM2B, ITPA, ITPK1, ITPKB, IVNS1ABP, IWS1, JAKMIP2, JMJD1C, JUP, KANSL2, KANTR, KAZN, KDELR2, KDM2B, KGD4, KIAA0319L, KIAA0753, KIAA1191, KIZ, KL, KLC4, KLHL2, KMT2E, KMT5B, KPNA1, LAMB2, LAMC1, LAMP1, LAMTOR4, LAPTM4A, LAPTM4B, LARP1B, LDLRAD4, LEMD2, LENG8, LEPROT, LETMD1, LHPP, LIFR, LIPA, LLGL2, LMAN2L, LMNA, LMO7, LMX1B, LNX2, LONP1, LOXL1, LPIN2, LPXN, LRBA, LRIG2, LRIG3, LRP12, LRP2, LRP5, LRRC23, LRRC41, LRRC58, LRRC66, LRRC8A, LSR, LTAP1, LTBP4, LTBR, LYRM1, LYRM4, MACROD1, MACROD2, MAEA, MAFB, MAGED1, MAGED2, MAGI2, MAGI3, MAGT1, MAL2, MALRD1, MAMDC2, MAML3, MAMLD1, MAN1B1, MAN2B2, MAOB, MAP3K7CL, MAP6, MAP7D3, MAPK9, MBD6, MBOAT7, MBTPS1, MCC, MCCC1, MCEE, MCF2L, MCFD2, MDM4, ME3, MECR, MED24, MEF2D, METTL21A, MFAP3L, MFF, MFSD11, MGME1, MGST2, MGST3, MICA, MICU3, MIPEP, MIS12, MITD1, MLEC, MLYCD, MMP24, MPP7, MRC2, MROH1, MRPS21, MRS2, MSL1, MSN, MSRA, MSRB2, MSRB3, MTA1, MTHFD2L, MVP, MXRA8, MYH9, MYL6, MYL9, MYLK, MYO1C, MYO1D, MYO5C, MYOF, N4BP2, N4BP2L2, NAA38, NAA50, NAAA, NAGLU, NALCN, NAT9, NCEH1, NCK2, NCS1, NDFIP1, NDUFA10, NDUFAF2, NDUFB1, NDUFB2, NDUFB9, NDUFV1, NEBL, NEK9, NELFA, NELFCD, NEO1, NES, NFE2L1, NHERF2, NIPSNAP3A, NISCH, NKD1, NME3, NMNAT1, NOC2L, NPC1, NPHP3, NPM1, NPR1, NPTN, NQO1, NR1H2, NR2F1, NR3C2, NR6A1, NRBP2, NRDC, NRG3, NSMAF, NSMCE2, NT5DC1, NTRK2, NUCB1, NUDT21, NUDT5, NUP205, NUP210, OAZ1, OBSCN, OBSL1, OCLN, ODF2L, OGDHL, OS9, OSBP2, OSBPL3, OSTF1, OXCT1, P3H2, P4HA2, P4HTM, PABPC1, PABPC1L, PABPC4, PACS1, PAIP2, PAM, PANK3, PARD6G, PARL, PARP6, PARVA, PAX2, PCBD2, PCDH15, PCGF6, PCMTD2, PCOLCE2, PCSK5, PCSK7, PCTP, PDCD7, PDE10A, PDE1A, PDE4A, PDE4DIP, PDE9A, PDIA5, PDIA6, PDZK1IP1, PDZRN3, PEBP1, PECR, PEPD, PER1, PFDN5, PGAP1, PGM1, PGM3, PHF10, PHF21B, PHYHIPL, PI4KA, PIGK, PIGQ, PIGU, PIK3R4, PIN4, PIP4K2B, PITPNA, PITPNM3, PKN1, PLAGL1, PLBD1, PLCG1, PLCL1, PLCL2, PLD3, PLPP1, PLPP5, PLPPR1, PLXDC2, PLXNA2, PNISR, PNKP, PNPLA7, PNRC1, POFUT2, POFUT3, POLG2, POLR2A, PPA2, PPARG, PPFIBP1, PPIG, PPM1L, PPP1R10, PPP1R16B, PPP2R1A, PPP2R2B, PPP6R1, PPP6R2, PRKAR1B, PRKCZ, PRKRA, PRMT2, PRP4K, PRPF38B, PRR13, PRRC2C, PSAP, PSMD1, PSMD13, PSMF1, PSMG2, PTGR1, PTK2, PTPN18, PTPRF, PTPRM, PTPRO, PTS, PTTG1IP, RAB3IP, RAB7A, RAD54L2, RALY, RALYL, RAPGEF3, RARRES2, RARS2, RB1CC1, RBBP6, RBCK1, RBM10, RBM15, RBM17, RBM19, RBM25, RBM5, RBX1, RECK, REEP5, RERE, RFNG, RFTN1, RGL2, RHOA, RMND5A, RNF170, RNH1, RNLS, RPH3AL, RPN1, RSRC2, RSU1, RTN4, RUNX1, RUVBL1, RXRB, RYBP, S100A6, S100PBP, SAMD4B, SAMD5, SAT1, SCARB1, SCP2, SDC2, SDHB, SDHC, SDK1, SEC11A, SEC23A, SEC31B, SEC61A1, SEC61A2, SEMA4D, SENP7, SEPHS1, SERF2, SERGEF, SERPINB6, SESN2, SFI1, SGK2, SH3GL2, SH3KBP1, SHANK2, SHISA6, SIK3, SIL1, SIRT2, SIRT7, SKP1, SLAIN1, SLC12A3, SLC13A4, SLC15A4, SLC16A10, SLC20A1, SLC22A2, SLC22A4, SLC25A20, SLC25A26, SLC25A27, SLC25A29, SLC25A3, SLC25A30, SLC25A33, SLC25A43, SLC2A11, SLC2A4RG, SLC35E2B, SLC36A1, SLC37A1, SLC39A11, SLC39A9, SLC3A2, SLC43A2, SLC44A3, SLC4A7, SLC6A16, SLC75A1, SLC8A1, SLC9D1, SLIRP, SLIT3, SMAD6, SMG1, SMIM7, SNAP23, SND1, SNRNP200, SNRNP70, SNRPD3, SNX1, SNX10, SNX5, SNX7, SOBP, SOD1, SON, SOX13, SPARC, SPATA6L, SPINT2, SPOCK1, SPOCK2, SPON2, SPP1, SPTB, SPTLC1, SQSTM1, SREBF2, SREK1, SRGAP2C, SRRM1, SRRM2, SRSF6, SSBP1, ST13, ST3GAL1, ST3GAL3, STAC, STARD3, STAT5B, STAT6, STIM1, STK25, STRN, STXBP1, STYXL1, SUB1, SUCO, SULF2, SUPT5H, SUPT6H, SVIP, SYNPO, SYTL2, TAB3, TACR1, TAF3, TALDO1, TANK, TAPBP, TBC1D16, TBC1D22B, TBCA, TBCD, TBXAS1, TCEAL4, TDRP, TECR, TERF2, TGOLN2, THNSL2, THOC2, THOC7, THSD7A, TIA1, TIAL1, TIAM2, TIMM17A, TIMMDC1, TIPARP, TJAP1, TLE1, TLN1, TM2D1, TM2D3, TM7SF3, TM9SF2, TM9SF4, TMA7, TMBIM4, TMBIM6, TMED10, TMED3, TMED4, TMEM106A, TMEM116, TMEM129, TMEM14A, TMEM164, TMEM205, TMEM219, TMEM220, TMEM254, TMEM50A, TMEM52B, TMEM59, TMEM62, TMEM63B, TMSB4X, TMX3, TNFAIP2, TNFRSF10B, TNNT2, TNPO2, TNRC6B, TNS2, TP53I13, TPCN1, TPGS2, TPK1, TPM2, TPM3, TPPP3, TPT1, TRABD2B, TRAF4, TRIB2, TRIM2, TRIM28, TRIOBP, TRIP10, TRMT13, TRNT1, TRPM7, TSC1, TSG101, TSHZ3, TSNARE1, TSPAN12, TSPAN9, TTC17, TTC7B, TUB, TUBD1, TUBE1, TUBGCP2, TUBGCP4, TUG1, TUSC3, TXNDC15, TXNL4A, TYRO3, TYW1B, UBAC2, UBAP1L, UBE2E1, UBE2E3, UBE2L3, UBE2N, UBE2O, UBE3B, UCHL3, UFM1, ULK4, UNC13B, UNC5D, UQCC5, UQCRC1, UQCRC2, UQCRH, USP4, UTP3, UTP4, VAMP2, VAMP3, VAMP4, VAMP5, VASN, VDAC1, VIM, VMP1, VPS16, VPS35, VPS39, VPS51, VPS52, WDR1, WDR20, WDTC1, WLS, WNT3, WRNIP1, WT1, WTIP, WWC3, WWOX, WWP2, XRCC1, XRCC5, XRCC6, YAP1, YWHAE, YWHAQ, ZBED5, ZBED8L, ZBTB7A, ZBTB7C, ZC3H7B, ZC3HAV1, ZCCHC10, ZCWPW2, ZDHHC1, ZDHHC14, ZFAND5, ZFHX2, ZFP62, ZFYVE1, ZFYVE21, ZMYM5, ZNF135, ZNF138, ZNF16, ZNF185, ZNF213, ZNF251, ZNF253, ZNF292, ZNF345, ZNF394, ZNF429, ZNF43, ZNF431, ZNF451, ZNF461, ZNF532, ZNF540, ZNF577, ZNF710, ZNF800, ZNF808, ZNF81, ZNG1B, ZRANB1, ZRANB3
Column: 18_2026_6335_MOESM1_ESM.xlsx-Table_S5-Table_S5_Podocyte_genes_with_consistent_expression_trends_in_snRNA-seq_and_bulk_RNA-seq; 18_2026_6335_MOESM3_ESM.xlsx-Table_S5-Table_S5_Podocyte_genes_with_consistent_expression_trends_in_snRNA-seq_and_bulk_RNA-seq

Genes (6): ACSF2, ANKH, ATOX1, COX7A2, MSRB3, TALDO1
Column: 18_2026_6335_MOESM1_ESM.xlsx-Table_S6-Unnamed_1; 18_2026_6335_MOESM3_ESM.xlsx-Table_S6-Unnamed_1

Genes (9): ANXA7, ATP6V1E1, DCAF11, GLB1, ITM2B, KDELR2, OS9, VPS16, ZFYVE1
Column: 18_2026_6335_MOESM1_ESM.xlsx-Table_S6-Unnamed_2; 18_2026_6335_MOESM3_ESM.xlsx-Table_S6-Unnamed_2

Genes (8): CHL1, ITGA9, MYH9, PTPRF, RSU1, SPON2, TBCA, ZNF185
Column: 18_2026_6335_MOESM1_ESM.xlsx-Table_S6-Unnamed_3; 18_2026_6335_MOESM3_ESM.xlsx-Table_S6-Unnamed_3

Genes (5): ATP6V1E1, BST1, CHL1, PPP2R1A, TALDO1
Column: 18_2026_6335_MOESM1_ESM.xlsx-Table_S7-Table_S7_Sequences_of_siRNAs_targeting_the_five_candidate_genes_and_the_negative_control_siRNA; 18_2026_6335_MOESM3_ESM.xlsx-Table_S7-Table_S7_Sequences_of_siRNAs_targeting_the_five_candidate_genes_and_the_negative_control_siRNA

Genes (6): ATP6V1E1, BST1, CHL1, GAPDH, PPP2R1A, TALDO1
Column: 18_2026_6335_MOESM1_ESM.xlsx-Table_S8-Table_S8_Sequences_of_PCR_primers_used_in_this_study; 18_2026_6335_MOESM3_ESM.xlsx-Table_S8-Table_S8_Sequences_of_PCR_primers_used_in_this_study

Paper: PMC13646221
